Paper: PMC10716740
Source: Rummagene, which extracts columns of genes from supplementary tables. Genes are given as human symbols even where the study used another organism, and not in the table's order.

Column: lqad106.nxml--E2F3
Caption: to study fibroblast-to-myofibroblast phenotypic conversion in response to pro-fibrotic signaling molecules TGFβ and CXCL12 (3**5**)  Predicted active TFs upon TGFβ (left) and CXCL12 induction (right)Max P-valueYAP1BCLAF1BPTFRBPJKMT2CGABPASTAT1RB1LIN9PRDM1CBFBAHRSP4ATF2MYBL2BACH1ELF1CHD1ELK4TCF4PIAS1SMAD4SETX
Genes (26): AR, BCOR, E2F1, EGR1, FLI1, FOXA2, FOXF1, FOXM1, GATA3, GATA6, HNF1B, HNF4A, HOXA4, HOXA9, HOXC5, MBD3, MXI1, NKX2-1, NR5A2, PGR, POU5F1, SOX2, TCF21, TCF3, TEAD1, VEZF1

Column: lqad106.nxml--Unnamed_3
Genes (19): BATF, ETV1, HDAC2, ILF3, KLF11, MYB, NCOA1, PAX5, PDX1, PPARG, SIX2, SMARCC2, TCF3, TEAD4, TFAP4, THAP11, TP53, TRIM28, ZC3H8

Column: lqad106.nxml--Unnamed_6
Genes (30): ASCL1, BCOR, CEBPB, CTCFL, E2F3, ESRRA, FOSL1, FOXF1, GATA3, GATA4, HNF1B, HOXB13, JUND, KDM6B, KLF5, KLF6, MAFF, MBD2, MYC, NFKB2, NME2, PBX4, PPARG, PRKDC, RELA, SOX2, SREBF1, SRF, STAT3, TEAD4

Column: lqad106.nxml--Unnamed_0
Genes (25): ATF2, BACH1, BCLAF1, BPTF, BRCA1, ELF1, ERG, GABPA, HIF1A, IRF1, JMJD1C, KMT2C, LIN9, MEF2A, PIAS1, RB1, RBPJ, SETX, STAT1, TCF12, TCF4, VEZF1, YAP1, YY2, ZNF12

Column: lqad106.nxml--Unnamed_5
Genes (23): AHR, ATF2, BACH1, BCLAF1, BPTF, CBFB, CHD1, ELF1, ELK4, GABPA, KMT2C, LIN9, MYBL2, PIAS1, PRDM1, RB1, RBPJ, SETX, SMAD4, SP4, STAT1, TCF4, YAP1
